Paper: PMC8546126
Source: Rummagene, which extracts columns of genes from supplementary tables. Genes are given as human symbols even where the study used another organism, and not in the table's order.

Column: 41598_2021_Article_494.nxml--Protein_name
Caption: same list of proteins, we searched for mammalian knockout phenotypes related to fertility and 1**2**  Fertility-related knockout phenotypes in mammalsEL52HSP90AB1HSP90B1AKAP4VCPODF2HSPA5HSPA2PKM2CCT3HSPD1WDR1
Genes (23): HSP90AB1, SPATA18, PFKP, PSMD2, VCP, HSPD1, AKAP4, CCT3, PKM, GFPT1, TCP1, HSP90B1, HSPA2, GANAB, LTF, WDR1, HSPA5, UBA1, ACTN1, AKAP3, CCT7, CCT6A, CCT8

Column: 41598_2021_Article_494.nxml--Gene_name
Genes (12): CCT3, PKM, AKAP4, WDR1, VCP, HSPA2, HSP90AB1, HSP90AA1, HSPD1, HSPA5, HSP90B1, ODF2
